Paper: PMC6237764 (part 1 of 2)
Source: Rummagene, which extracts columns of genes from supplementary tables. Genes are given as human symbols even where the study used another organism, and not in the table's order.

Column: 41388_2018_400_MOESM9_ESM.xlsx-N1KO_up-NPM1P21
Caption: We next assessed how altered Notch and HIF**2**  Supplementary File 2
Genes (336): ABCB1, ABCB4, ACADSB, ACBD7, ACKR3, ACTBL2, ACTR3C, ADAMTS12, ADAMTS16, ADCY7, ADGRL1, AFF3, AGAP1, AKAP13, ALDH1B1, ALDH5A1, ALOX5AP, ANK3, ANKRD1, ANKRD18B, ANKRD46, ANO4, ANXA3, AP1S3, APH1B, APOBEC3F, APPL1, ARHGAP28, ARHGEF39, ARL10, ARPC5, ASTN1, ASXL2, ATF7IP2, ATP8B1, BAG5, BDKRB1, BIRC5, BOK, BTBD3, BTD, C2CD2, CAB39, CACNA1A, CALR, CASK, CASP8AP2, CCDC152, CCN4, CCSAP, CDC42EP5, CDC50A, CLSTN2, CNN1, CNTNAP2, COL12A1, COL4A5, COLEC12, CPS1, CRAMP1, CREM, CRISPLD2, CROT, CSF1R, CSMD1, CSRP1, CT45A1, CYB5R5, CYP20A1, CYP2S1, CYTH4, CYTL1, DAZ3, DCLK1, DEMA1, DFFB, DICER1, DISC1, DISP1, DIXDC1, DLC1, DOCK10, DPY19L2, DTWD2, DUSP2, DYNLT3, DZIP1, EDN1, EIF4E, ELF4, ENAH, ENTPD4, ERO1B, F11R, FABP6, FAM204A, FAM221A, FAM227B, FANCB, FARP2, FBXW7, FGF11, FKBP7, FLT1, FNDC5, FOXL2NB, FOXRED2, FPR1, GABRB3, GADD45G, GAGE10, GAGE12J, GAGE2E, GCFC2, GCSAML, GCSH, GEMIN6, GIMAP5, GNG4, GPAT4, GPD2, GPR143, GPR157, GPR27, GPRASP2, GREM1, GRSF1, GSTT1, H2AZ2, HAPLN1, HAT1, HCLS1, HHAT, HMGB1, HMGCS1, HNRNPCL2, HNRNPU, IFT81, IGF1R, IL11RA, INHBA, ITPRIPL1, ITSN1, KANSL1L, KDM7A, KIF5C, KLHL13, KLHL23, KRT15, LACTB, LANCL1, LBR, LCP1, LPAR3, LRRC15, LTB4R2, LUM, LYPD1, LYRM1, MAGEA2B, MAOA, MAP7D3, MARVELD2, MBTD1, MEGF8, MEST, MICAL2, MIEF1, MINDY2, MKI67, MLEC, MME, MOB4, MRAS, MRPL27, MRPS14, MTMR11, MTMR3, MXD1, MYBL1, MYL9, MYOCD, NAA16, NBPF11, NCAM1, NCBP3, NCKAP1, NEDD9, NES, NIPA2, NLGN1, NMT2, NT5DC2, NXF2, NXF2B, ODAPH, OLFML3, OPA1, ORC4, P2RY11, P3H2, PABPC1L, PAGE2, PAGE2B, PANK1, PBX1, PCBP3, PCDHAC2, PCDHB13, PCDHB16, PCDHB8, PCNX1, PDE4A, PDGFRB, PDLIM5, PENK, PEX11B, PGAP3, PHC3, PIAS2, PKIB, PKNOX2, PLAC8, PLEKHA3, PLEKHG2, PLPP4, PNPLA3, POLR3D, PPARA, PPIF, PPM1H, PPP1R12B, PRDM1, PRDX2, PRR9, PRRG1, PSD3, PSD4, PTMS, PTPRF, PTPRU, QKI, RAB1A, RAP1GAP2, RBAK, RFLNA, RNF207, RNF32, RPLP0, S100A2, SACS, SAPCD1, SARAF, SCG2, SCG5, SDK1, SERPINA1, SERPINA6, SERPINB7, SERPINI1, SERTAD3, SERTAD4, SFI1, SFT2D1, SGK1, SGK3, SH2D4A, SHPRH, SHROOM2, SLAMF8, SLC22A1, SLC25A13, SLC4A8, SLC6A8, SLCO2A1, SMARCE1, SORL1, SPECC1L, SPIN4, SREBF2, SRGN, ST3GAL5, ST6GAL2, STEAP2, SUSD5, TARS3, TBC1D25, TCEAL2, TCF4, TENM2, TGFB2, THBS2, TICAM2, TIGD1, TLCD3A, TMEM119, TMEM164, TMEM170B, TMEM178A, TMEM237, TNFRSF19, TNRC6B, TNS1, TPM1, TRIM58, TRIM7, TRPM2, TSEN2, TTC31, TUBB, TUFT1, TVP23C-CDRT4, TXNL4A, UACA, UBE2B, UBL3, UFM1, UQCC5, VASH2, VAT1L, ZBED6, ZBTB21, ZCCHC2, ZNF133, ZNF146, ZNF254, ZNF264, ZNF286A, ZNF33B, ZNF419, ZNF585B, ZNF589, ZNF608, ZNF670, ZNF8, ZNF804A

Column: 41388_2018_400_MOESM9_ESM.xlsx-N1KO_down-AC115617_2
Caption: We next assessed how altered Notch and HIF**2**  Supplementary File 2
Genes (815): A1BG, ABCA2, ABCB8, ABITRAM, ABTB1, ACADS, ACE, ACP2, ACP6, ACSS2, ACTA2, ACTN2, ADGRB2, ADTRP, AGPAT2, AGTRAP, AHDC1, AIM2, AKR1C1, AKR1C3, ALAD, ALDH1L2, ALDH3B1, ALG12, ALG2, AMDHD2, AMTN, ANG, ANGPTL2, ANGPTL4, ANKRD7, ANKS6, ANPEP, ANTKMT, ANXA1, AOAH, AOPEP, AOX1, AP1G2, AP5Z1, APCDD1L, APEX1, APLP1, APOL1, AQP3, ARHGAP27, ARHGEF37, ARHGEF5, ARL17A, ARL17B, ARL2, ARL4D, ARPC1B, ARPC5L, ARRDC1, ARSA, ASB6, ASNS, ASS1, ATF3, ATF5, ATF7, ATG2A, ATP6V1G1, AVPI1, BAD, BAHD1, BBLN, BBOF1, BCL2A1, BCL2L2-PABPN1, BCL3, BCL9L, BEX3, BEX5, BFSP1, BICD2, BID, BIK, BLVRB, BOC, C16orf95, C19orf25, C19orf33, C1QTNF2, C1R, C1RL, C1S, C1orf122, C1orf50, C22orf39, C2orf81, C5orf24, C6orf141, C9orf85, CA3, CABYR, CALHM2, CAMSAP1, CAPN5, CAPZA2, CARD19, CARD6, CAVIN3, CBR3, CBS, CBX4, CCDC122, CCDC85B, CCL26, CCL3, CCL5, CD47, CD59, CD82, CDA, CDC26, CDC42EP2, CDK2, CDK20, CDK9, CDKN1A, CDRT4, CEACAM1, CEBPD, CEP57, CERCAM, CFAP119, CFAP410, CFB, CFL1, CGB7, CGREF1, CHAC1, CHCHD10, CHLSN, CHPF, CHRNA9, CITED4, CKLF-CMTM1, CLCF1, CLDN15, CLIP2, CLMB, CNIH1, COA8, COL15A1, COL3A1, COQ10A, COQ4, CORO7, COX7A2, CPTP, CPXM2, CR1L, CRAT, CRIP1, CRIP2, CSF1, CSF2, CSF3, CSNK2A1, CSPG4, CST3, CTBS, CTH, CTSD, CTSL, CTSO, CXCL1, CXCL10, CXCL11, CXCL2, CXCL3, CXXC5, CYB5D1, CYB5R2, CYBA, CYGB, D2HGDH, DAB2IP, DAPK1, DAPK2, DAZAP2, DCAF5, DCXR, DDAH2, DDB2, DDIT4, DDR1, DDRGK1, DDT, DEAF1, DECR2, DENND1A, DENND2D, DGCR6, DGCR6L, DGKI, DGKZ, DHRS4, DHRS4L2, DHRS7, DHX58, DIRAS3, DKK1, DKK3, DMKN, DNAAF11, DNAJC12, DNAL1, DNLZ, DNMT3A, DOK1, DOLPP1, DPM2, DPP7, DRAP1, DYNC2I2, DYNLT2B, E2F5, E4F1, EBF1, ECHDC3, ECI1, EEIG1, EEPD1, EFHD2, EGFL7, EHMT1, EIF1, EIF2S3B, EIF3CL, EIF4EBP3, ELOB, EMC10, ENG, EPB41L4B, ERGIC2, ERP44, ETFB, EVA1B, EXO5, FAAP100, FAAP20, FADS3, FAF1, FAM89B, FAP, FAS, FBF1, FBRSL1, FBXW2, FBXW5, FCGRT, FDX2, FERMT1, FGD5, FGGY, FIBCD1, FKBP15, FKBP8, FLT3LG, FLYWCH1, FN3KRP, FNDC4, FOXA1, FOXS1, FPGS, FRMD8, FST, FXN, G0S2, GAL, GALK1, GALNT12, GALNT3, GAS1, GATA6, GATD1, GCHFR, GCNT1, GDA, GDF15, GEM, GJB2, GLIS1, GNB1L, GPAA1, GPC1, GPC2, GPR160, GPSM1, GRHPR, GRN, GSDMD, GSN, GSTZ1, H1-2, H2AC19, H2AC6, H2BC11, H2BC12, H2BC12L, H2BC15, H2BC17, H2BC21, H2BC5, H3C6, H4C15, H4C8, HDAC10, HDHD3, HDIP1, HEXIM2, HFE, HLA-E, HMCN1, HMOX1, HNRNPH2, HOMER3, HOXA3, HOXB2, HOXC6, HPCAL1, HS1BP3, HSF1, HSPBP1, HSPE1-MOB4, HTATIP2, ICAM2, ICOSLG, IDUA, IFFO1, IFI27, IFI44L, IFI6, IFIT2, IFIT3, IGFBP6, IL12RB1, IL13RA2, IL1RN, INF2, INPP5E, IPO4, IRAK4, IRF7, ISG15, ISG20, ITGAE, ITGB4, ITGB6, ITPR3, JAM2, JDP2, JUNB, KAZALD1, KCNN4, KCTD12, KCTD7, KDM4C, KIAA0040, KIAA1217, KLF4, KLHL22, KLHL35, KRT14, KYNU, LAMA4, LAT, LDAF1, LEF1, LGALS3, LGALS3BP, LHX2, LIPT1, LMF2, LMO4, LNP1, LOX, LPAR1, LRFN4, LRRC61, LRSAM1, LSM5, LURAP1L, LY96, LZTS2, MAD1L1, MAGEC2, MAGED4, MAGED4B, MAL2, MAMDC2, MAP1A, MAP3K11, MAP3K6, MAP7D1, MAPK12, MAX, MCRIP2, MDK, ME3, MED22, MED26, MED28, METRNL, MEX3D, MGST1, MIB2, MIEN1, MIIP, MILR1, MMP14, MMP7, MMP9, MOB3C, MPG, MR1, MROH1, MRPL41, MRRF, MSANTD3, MSR1, MT-ATP6, MT1X, MT2A, MTA1, MTLN, MTNAP1, MVB12B, MXD3, MXD4, MYB, MYO5B, MYO5C, MYRF, MZT2B, NACA2, NADK, NANS, NAPRT, NARF, NCAPH2, NCBP1, NDUFA5, NDUFA8, NDUFC1, NDUFS7, NDUFS8, NEDD8-MDP1, NEK6, NFATC4, NHERF2, NIBAN2, NID2, NINJ1, NIPAL3, NLN, NLRX1, NME2, NME3, NMRK1, NOC4L, NPR2, NPTX2, NR1H3, NR4A1, NRGN, NSMF, NTMT1, NUDT14, NUPR1, NXPH4, OAF, OAS1, OAS2, OASL, OGFOD2, OGFOD3, OLFM1, ORAI3, ORMDL3, OSBPL5, OSGIN1, OSTF1, OXLD1, P2RX4, PACS2, PAGE1, PAIP1, PALMD, PANX2, PAPPA, PAQR4, PARP10, PARP9, PAX3, PAX9, PCDHA6, PCDHGA2, PCDHGA8, PCED1B, PCK2, PCNP, PDCD6, PDF, PDLIM2, PDXK, PEX19, PFKL, PGAP4, PHGDH, PHLDA1, PHLDA2, PHLDA3, PIDD1, PIGQ, PIP4P1, PITPNA, PITPNC1, PKIA, PKP3, PLAAT3, PLAAT4, PLBD1, PLEKHA4, PLEKHA7, PLEKHG5, PLEKHJ1, PLXNA2, PMAIP1, PMF1-BGLAP, PNP, PODXL, PPAN-P2RY11, PPDPF, PPM1F, PRICKLE4, PRMT9, PROS1, PRR16, PRRX1, PRXL2C, PSAT1, PSMA6, PSMB10, PSMB7, PSMD9, PSPH, PSTK, PTBP3, PTCD1, PTCH1, PTGER2, PTGES2, PTGES3L-AARSD1, PTGR1, PTPRD, PTRH1, PTRH2, PTTG2, PYCR1, PYCR3, PYGL, QNG1, RAB27B, RABEPK, RABGAP1, RABL6, RAC3, RAET1L, RASA4B, RBM12, RBM18, RCE1, RCL1, RECQL4, RER1, REX1BD, REXO2, RFX1, RGS3, RGS4, RHOF, RHOQ, RIBC2, RIGI, RITA1, RNF144B, RNF20, RNF8, ROBO3, RPL22, RPL27A, RPL35, RPP21, RPP25L, RPS15A, RPS17, RSAD2, RTP4, RXRG, S100A10, SAA2, SAMD9L, SAT1, SBNO2, SBSN, SCAND1, SCO2, SDCBP2, SEC61B, SEL1L3, SELENOO, SENP5, SEPHS1, SERINC2, SERPINB1, SERPINB2, SERPINB6, SESN2, SETMAR, SEZ6L2, SH3BP5, SIGIRR, SIRT4, SIVA1, SKP1, SLC12A9, SLC16A1, SLC16A4, SLC22A17, SLC25A1, SLC25A25, SLC25A37, SLC27A4, SLC2A13, SLC2A6, SLC2A8, SLC31A2, SLC37A1, SLC38A10, SLC38A7, SLC39A13, SLC66A3, SLC67A1, SLC6A9, SLC7A11, SLCO1B3, SLCO4A1, SLFN13, SLFN5, SLIT3, SLX9, SMAD2, SMIM29, SMOX, SNRNP35, SOCS2, SOD2, SOX13, SPANXA1, SPANXA2, SPANXB1, SPANXD, SPATC1L, SPHK1, SPIN1, SPINT2, SPSB2, SQSTM1, SREBF1, SRSF9, SSNA1, SSX2B, ST20-MTHFS, ST6GALNAC4, STARD8, STRBP, STX11, STX17, STXBP1, SUMO3, SVIP, SWI5, TAPBPL, TBC1D2, TCEA1, TCEAL4, TCF7, TCIRG1, TCL1A, TCP11L2, TDRD7, TEAD1, TECPR2, TEDC1, TEK, TELO2, TEN1, TEP1, TEPSIN, TEX10, TFAP4, TFF2, TFPI2, TFR2, TGFB3, TGFBR1, TGFBR3, TGIF1, THAP7, THEM6, THTPA, TINAGL1, TINF2, TLX3, TM4SF19, TM7SF2, TMED7-TICAM2, TMEM106A, TMEM132A, TMEM134, TMEM160, TMEM167B, TMEM179, TMEM225B, TMEM229B, TMEM245, TMEM268, TMEM45A, TMUB1, TNFAIP2, TNFRSF12A, TNFRSF14, TNFRSF8, TNK2, TOR1B, TOR2A, TP53I13, TRAPPC5, TRIM21, TRIM22, TRIM66, TRIP6, TRMO, TRUB2, TSC22D4, TSKU, TSPAN1, TSPO, TST, TTC5, TXNRD3, UAP1L1, UBA7, UBE2Q2, UBE3B, UBTD1, UBXN11, UCK1, UFD1, UGT1A8, ULK1, UNC93B1, UNKL, USP20, VASN, VCAM1, VEGFA, VLDLR, VPS37B, VPS9D1, VTI1B, WDR83, WFDC2, WFS1, WHRN, WWOX, YAP1, YDJC, YJEFN3, YPEL3, ZBTB32, ZDHHC12, ZDHHC13, ZFAND3, ZFP36, ZFR2, ZNF189, ZNF195, ZNF205, ZNF219, ZNF251, ZNF345, ZNF347, ZNF385A, ZNF415, ZNF474, ZNF484, ZNF510, ZNF524, ZNF579, ZNF598, ZNF626, ZNF684, ZNF688, ZNF71, ZNF74, ZNF846, ZNHIT2, ZNRD2, ZSCAN18

Column: 41388_2018_400_MOESM9_ESM.xlsx-N2KO_up-SPANXC
Caption: We next assessed how altered Notch and HIF**2**  Supplementary File 2
Genes (522): ABCA2, ABCB4, ACACA, ACAD11, ACKR3, ACOX2, ADAMTS6, ADCY6, ADCY7, ADGRD1, ADGRL1, ADORA1, ADRA1B, AGA, AHNAK2, AMPD2, ANKRD29, ANO1, ANO4, ANP32E, APBA1, APOBEC3D, APOC1, ARHGAP23, ARHGAP26, ARHGDIA, ARHGEF28, ARL15, ARMC9, ARPC5, ASAP3, ASB9, ASTN1, ASXL2, ATL1, ATP1A3, ATP5MC1, ATP8B1, ATP8B3, ATRNL1, ATXN7, B4GALNT4, BAG5, BCKDHB, BDKRB1, BHMT2, BLVRB, BNC2, BTBD3, BTN3A3, C1orf198, C2orf72, C3orf18, CA12, CA8, CABLES2, CACNA1A, CACNG4, CACNG7, CADM3, CALR, CAPS, CAPS2, CARF, CASK, CCDC102B, CCDC136, CCDC152, CCDC159, CCDC32, CCDC74A, CD1D, CDH4, CDKL3, CDS2, CDV3, CELSR1, CEND1, CENPM, CENPO, CEP112, CIBAR1, CLCN6, CLDN1, CLGN, CLIP3, CLIP4, CLMN, CLTC, CLTCL1, CNOT6L, CNP, CNTNAP1, CNTNAP2, COL12A1, COL23A1, COL4A5, COLEC12, COPZ2, CPED1, CPM, CPXM1, CPXM2, CRABP1, CRABP2, CRELD1, CRISPLD2, CRMP1, CROT, CRYBA2, CSKMT, CSMD2, CSRP1, CTIF, CTNND1, CXADR, CYB561D1, CYFIP2, CYP20A1, CYP26B1, CYP2S1, CYTL1, DAZ1, DAZ3, DAZ4, DCTN4, DEMA1, DENND10, DENND2A, DENND4C, DGCR6, DHX35, DIRAS1, DKK1, DLG4, DLL1, DMRT2, DMXL1, DNAI3, DNAI4, DNAJB5, DOK4, DOK5, DPF1, DPYSL5, DRAXIN, EDN1, EEF1A2, EFEMP1, EFEMP2, EFNA3, EFR3B, ELF4, ELFN2, ELOC, ENTREP2, EPAS1, EPB41L1, EPB41L3, EPB41L5, EPHB3, ERO1B, ESM1, ETNK2, F11R, FAHD2A, FAM227B, FANCB, FBLN1, FBXL2, FBXO16, FGD5, FGF1, FGF13, FILIP1L, FMN2, FOCAD, FOXF1, FOXN2, FRMD3, FRMD4B, FRMD6, FST, FSTL3, GAA, GABRA5, GAGE10, GALNT8, GATA2, GCSH, GDPD5, GLCCI1, GLDC, GNAZ, GNG2, GNG4, GPC4, GPD1L, GPD2, GPR157, GPR27, GPRASP2, GRAMD1C, GRB2, GREM1, GRSF1, GSTT1, H1-0, H2AZ2, H2BC18, HAGHL, HAPLN1, HAT1, HDAC9, HECTD4, HEMK1, HHAT, HOPX, HSD17B7, HSPB1, HSPG2, IGFBP1, IGFBP2, IGFBP5, IGFLR1, ILDR2, INA, INHBB, IQCJ-SCHIP1, IRF5, IRF9, ISY1-RAB43, ITGA10, ITGA4, ITGB2, ITGBL1, ITPK1, ITSN1, JMJD7, JPH2, JPT1, KALRN, KAZN, KCNC4, KCNIP3, KCNS3, KIAA0513, KIF16B, KIF1A, KIF5C, KITLG, KLF7, KLHL13, KLHL23, KRT15, LAMA1, LAYN, LCOR, LMF1, LPL, LRP3, LRRC20, LRRC4B, LTBP2, LY6K, MAN2A2, MAP1A, MAP2K6, MAP3K13, MAPDA, MAPK8IP3, MATN3, MCF2L, MEAK7, MED24, MEGF6, MEIS3, MELTF, MEOX1, METRN, MGAT5B, MICOS10, MINDY2, MKI67, MLEC, MMP19, MOB4, MRAS, MRNIP, MRPL27, MRPS14, MSI1, MT-ND4, MTCL1, MTFP1, MTMR11, MYBL1, NAA40, NANOS1, NBL1, NBPF11, NDRG2, NDRG4, NEFL, NFATC1, NHERF1, NICOL1, NLGN1, NOL4L, NPPB, NSG1, NSMCE1, NTNG1, NUDT6, NUP43, NXPH2, OCLN, OGDHL, ORC4, ORMDL1, OVCA2, P3H2, PALM2AKAP2, PAX1, PBX1, PCBP4, PCDHB13, PCDHB14, PCDHB16, PCDHB2, PCDHB5, PCDHB6, PCDHB8, PCDHGA7, PCDHGB7, PCNX1, PDE4A, PDGFRA, PENK, PER3, PEX11B, PGF, PHC3, PHLDB3, PIAS2, PIGN, PILRA, PIWIL1, PLAC8, PLCB1, PLCD3, PLPP4, PLXNA3, PLXNB2, POLR3GL, PPP2R2C, PRDX2, PRELID2, PRKAR2B, PRKCB, PRKCH, PSD4, PTGER4, PTGES, PTPRU, PXYLP1, PYROXD2, RAB1A, RAB40B, RAB42, RAMP1, RASGRF2, RBAK, RBKS, RBM11, RBM14-RBM4, RBM43, RCAN2, REEP1, REEP2, RETREG1, RFLNA, RGMB, RGS14, RGS16, RHOBTB1, RHOU, RMC1, RNF207, RNF32, RNPEPL1, RTN1, S1PR1, SAMD4A, SAR1B, SARM1, SCUBE3, SDK1, SEC11C, SEMA3F, SEPHS2, SEPTIN3, SEPTIN5, SERP2, SERPIND1, SERTAD3, SFI1, SFRP1, SFXN2, SFXN3, SGCE, SGK3, SH2D1B, SHH, SHPRH, SIL1, SIRPB1, SLC14A1, SLC16A3, SLC1A1, SLC27A3, SLC2A10, SLC35D4, SLC35E2B, SLC35F3, SLC4A8, SLC5A3, SLC7A8, SLIT2, SMAD6, SMKR1, SNCAIP, SNPH, SNTA1, SNURF, SNX15, SORL1, SPA17, SPACA9, SPANXA1, SPANXA2, SPANXB1, SPCS2, SPECC1L, SPEG, SPRR2D, SRI, SSPN, ST3GAL1, ST6GALNAC3, ST6GALNAC6, ST8SIA2, ST8SIA5, STMN2, STXBP4, SUN2, SUSD5, SYBU, SYNGR1, SYNPO, SYPL2, SYT11, TACC2, TANGO2, TBC1D25, TC2N, TCEAL3, TCF12, TCF4, TESMIN, TEX9, TGFB2, TGM2, TINAGL1, TLCD3A, TLCD4, TMCC2, TMEM108, TMEM250, TMEM255B, TMEM67, TMTC4, TMX4, TNFRSF1B, TNS1, TOX2, TP53BP1, TP53I11, TPPP3, TRHDE, TRIM47, TRIM6, TRIM7, TRIOBP, TRPM4, TTC12, TTLL7, TUBB, TVP23C-CDRT4, UBE2Z, UBFD1, UCN2, UNC119, UQCC5, VAT1L, VPS8, WNK4, WSCD1, YBX2, YY1, ZBED6, ZC3H6, ZFP28, ZNF185, ZNF254, ZNF264, ZNF286A, ZNF331, ZNF365, ZNF532, ZNF548, ZNF804A

Column: 41388_2018_400_MOESM9_ESM.xlsx-N2KO_down-AC006115_3
Caption: We next assessed how altered Notch and HIF**2**  Supplementary File 2
Genes (333): AASDH, ABHD16A, ABHD17A, ACTG1, ADAM19, ADAMTS5, ADAT2, ADGRF4, AGMAT, ALDH1L2, AMTN, ANK2, ANKRD42, ANXA8, ANXA8L1, AOAH, AOX1, APCDD1L, ARHGAP18, ARHGAP27, ARHGDIB, ARHGEF12, ARHGEF37, ARL17A, ASB6, ATP13A2, BBLN, BCHE, BEX1, C19orf25, C2orf81, C5orf24, C6orf136, C6orf141, CALHM2, CCDC28A, CCL20, CCL3, CCL5, CCN4, CD33, CDRT4, CEP15, CEP57, CFI, CFL1, CGB5, CGB7, CHAC1, CHRNA5, CHRNA9, CKLF-CMTM1, CLUH, COL3A1, COL5A3, COMMD5, COX7A2, CRACR2A, CREB3L1, CSF1R, CSNK2A1, CST3, CXCL12, CXCR4, CYB561D2, CYB5A, D2HGDH, DAPK2, DCAF13, DDIT4, DDX39B, DEF8, DET1, DNAJB6, DNAJC12, DNER, DOK1, DPH2, DPM2, DPM3, DPPA4, ECSIT, EHMT1, EIF1, EIF4EBP3, EPHB6, ERGIC2, EXO5, EYA3, FAM184A, FAM217B, FAM89B, FAP, FBXL14, FBXO22, FMO3, FOXM1, FOXR2, FOXS1, FUZ, FXN, GAL, GID4, GIMAP2, GLIS1, GNB1L, GNB3, GNL1, GOSR1, H2BC12, H2BC12L, H2BC15, HACD2, HMGN5, HNRNPH2, HOXA3, HSPE1-MOB4, HYPK, ICAM2, ICOSLG, IGSF9B, IL12RB1, IL18BP, ISG20, ISY1, ITGAE, JPH3, KCNN4, KCTD7, KLHL35, KRT14, KRT17, KRT7, KRT75, LAMB3, LAPTM5, LEF1, LIN28B, LRBA, LRP4, LRRC17, LRRC34, LY6G5B, M6PR, MAGEB1, MAGEB2, MAZ, MED26, METTL14, MGP, MGST1, MICOS10-NBL1, MMP24OS, MMP7, MPZL1, MRPL51, MRPS2, MRPS33, MRTFB, MTHFD2, MTHFS, MYLK2, NAA11, NACA, NACA2, NCOA7, NDUFAF8, NECAP2, NEDD8-MDP1, NID2, NLRX1, NOX4, NR2F2, NTMT1, NUP62CL, NUPR1, OASL, ORAI3, PAGE1, PAIP1, PAQR3, PCDHA6, PCDHGA2, PCDHGA8, PCED1B, PCK2, PCNP, PEX19, PFDN6, PHC1, PID1, PIGP, PIH1D2, PIM1, PITPNA, PKNOX1, PKP2, PLA2G12A, PLEK2, PLEKHF1, PLEKHJ1, PLPP3, PPAN-P2RY11, PPM1A, PRDM15, PRICKLE4, PRKAR1B, PRR22, PRRX1, PSAT1, PSMA6, QNG1, RAB43, RAD51AP1, RAET1E, REPIN1, RFX1, RGS4, RHOF, RIPPLY2, RMND1, RNF8, RPL10L, RPL13, RPL27A, RPS15A, RSAD2, RTEL1, RUNX3, RXRG, SAA1, SAA2, SAT1, SBSN, SCAPER, SCG2, SCG3, SCG5, SCO1, SEPHS1, SERPINB2, SERPINH1, SLC35H1, SLC6A9, SLC7A11, SMAD2, SMIM3, SOCS2, SOD2, SPECC1, SPIRE2, SREBF1, SRRD, SRSF9, SSX2B, ST20-MTHFS, SULF1, SVIP, SYDE1, TBC1D32, TBC1D7, TCEA1, TDO2, TFF1, TGFB3, TGIF1, THBS2, TINF2, TLE4, TM7SF2, TMBIM6, TMED3, TMEM145, TMEM156, TMEM258, TMEM268, TMEM53, TMUB1, TNF, TNFRSF1A, TPD52L1, TRIM16, TRIM22, TSKU, TSPAN9, TUBB6, UBAC2, UBE2D3, UBE2D4, UBE2K, UBE2Q2, UGT1A8, UHMK1, UNC5B, USP20, VAMP7, VCAM1, VHL, VIPR1, VTI1B, WDR27, WDR73, WRAP53, XAGE1A, XAGE1B, YBX3, ZBTB32, ZC3H10, ZDHHC13, ZNF165, ZNF229, ZNF263, ZNF302, ZNF322, ZNF345, ZNF347, ZNF358, ZNF384, ZNF415, ZNF43, ZNF485, ZNF506, ZNF511, ZNF560, ZNF579, ZNF582, ZNF626, ZNF736, ZNF814, ZNF880, ZNF883, ZSCAN18, ZSWIM7

Column: 41388_2018_400_MOESM8_ESM.xlsx-Notch_Genes_Nor-Genes_upregulated_2-fold_by_TMX-Notch_induction_in_normoxia
Caption: To assess how Notch induction of HIF2α affected gene expression globally, we activated Notch**1**  Supplementary File 1
Genes (875): A2M, AAMDC, ABCA7, ABI3BP, ABLIM1, ACP3, ACP5, ACSS1, ADA, ADAM19, ADAM22, ADAMTS12, ADAMTS14, ADAMTS15, ADAMTS2, ADGRA2, ADGRE1, ADGRE2, ADGRF4, ADGRF5, ADORA2B, ADPRH, ADRA2C, ADRB2, AFAP1L2, AIG1, AK5, ALG1, ALKAL2, ALPK2, ALPL, ALS2CL, ANKHD1, ANKRD1, ANKRD50, ANKRD6, ANTXR2, AP2S1, APMAP, APOE, APOO, AQP3, ARHGAP24, ARHGAP26, ARHGAP36, ARHGEF10L, ARHGEF17, ARHGEF6, ARL14EP, ARL4C, ARMCX1, ARRB1, ARSJ, ASAP3, ATCAY, ATP2A3, ATP2B4, ATP6V0D2, ATP8B1, ATRAID, ATXN7L1, AXIN2, B4GALNT3, B4GALT5, BAALC, BAG3, BAHCC1, BBS1, BCAM, BEX1, BEX5, BLOC1S3, BMP2, BMPR1B, BOC, BORCS6, BRSK1, BRSK2, BTNL9, C11orf96, C1GALT1, C1QTNF1, C1QTNF6, C1orf185, C2CD5, C3AR1, C3orf52, C6orf58, CA8, CACNG5, CADM3, CADM4, CALHM6, CAMK2N1, CAPS, CASP1, CCBE1, CCDC102B, CCDC146, CCDC149, CCDC3, CCL1, CCSER2, CD300A, CD3D, CD48, CD53, CD55, CD69, CD82, CDC14B, CDC42EP1, CDC42EP2, CDH23, CDHR3, CDK5R1, CDKN1A, CEACAM1, CELSR2, CEMIP, CENPVL3, CFAP161, CFAP298, CFAP45, CFH, CHAT, CHD9, CHI3L2, CHPF, CHRNA7, CHST15, CISH, CKB, CKMT1A, CLDN16, CLDND1, CLEC11A, CLHC1, CLIC2, CLIP2, CLSTN2, CLU, CMKLR1, CMPK2, CMTM8, CNKSR3, CNOT12, CNTNAP2, COL12A1, COL15A1, COL18A1, COL26A1, COL27A1, COL4A5, COL5A2, COL5A3, COL9A1, CORIN, CORO7, COX6A1, CPOX, CPQ, CPZ, CREB3L1, CROT, CSF2, CSPG4, CSRNP1, CT47A6, CTDSPL, CTNND1, CTSB, CTSS, CUEDC1, CX3CR1, CYGB, CYP19A1, CYP26B1, CYP2J2, CYRIA, CYTH3, DAAM2, DAGLA, DAGLB, DAPK3, DBNDD2, DDO, DDR1, DDR2, DENND2A, DEPP1, DHRS3, DKK3, DLL1, DNAH11, DNAJC12, DNM1, DNM3, DOCK4, DOCK9, DRC10, DSP, DSTYK, DTX1, DTX4, DUSP1, DUSP5, DYRK3, EBF1, EDARADD, EDNRB, EEF1A2, EFCAB12, EFNB1, EGFLAM, EGFR, EHBP1, EHD1, EHD3, EIF4A1, ELK1, ELL2, ELL3, ELOVL4, ELOVL7, EMID1, EMILIN2, EML4, EMP1, ENC1, ENDOD1, ENG, ENOX1, ENPEP, ENPP1, ENPP2, ENTPD1, ENTPD2, ENTREP1, EOGT, EPAS1, EPB41L1, EPB41L5, EPDR1, ERFE, ERGIC1, ESR1, EXOC3L2, F3, FABP4, FABP5, FAM133B, FAM161B, FAM163B, FAM171B, FAM174A, FAM174B, FAM186B, FAM219A, FAM222B, FAM234B, FAM81A, FAM89A, FBLIM1, FBLN2, FBLN5, FBXO2, FBXO44, FBXO6, FCGRT, FES, FGD5, FHAD1, FHDC1, FHL3, FJX1, FKBP9, FLT1, FMO3, FMOD, FOXN3, FOXS1, FRAS1, FRMD3, FRMD8, FSD1L, FURIN, FYN, FZD10, GAA, GAB3, GADD45A, GALNT14, GASK1B, GBGT1, GBP3, GFRA2, GIMAP2, GJB2, GLB1, GLT1D1, GMFG, GNA11, GNAI1, GNLY, GOLGA7B, GPC1, GPM6B, GPR153, GPRC5B, GPX3, GRAMD1A, GREB1, GUCY1A1, GUCY1B1, H3C6, HBEGF, HDAC10, HECW2, HERC2, HES4, HES5, HES7, HEY1, HEY2, HEYL, HLA-DRA, HLA-F, HOXB4, HR, HS6ST2, HSD11B2, HSF2, HSPA2, HTR1F, HTRA3, HUNK, HYAL4, IBSP, ID1, ID3, ID4, IFFO2, IFI35, IFITM1, IFITM3, IGDCC3, IGDCC4, IGFBP5, IGFBP7, IGFN1, IL12A, IL12RB1, IL15RA, IL16, IL17RA, IL18R1, IL1R1, IL1RAP, IL21R, IL2RB, IL31RA, IL33, IL34, IL4I1, IL7, IMMP2L, INHBB, INO80B, INPP5K, INSL4, INSM2, INSR, IRF1, ISG20, ISYNA1, ITGA1, ITGA3, ITGA5, ITGA8, ITGB3, ITPKC, ITPRIP, ITPRIPL2, JAG1, JAKMIP2, JPH2, KALRN, KAZN, KCNC3, KCNE4, KCNIP3, KCNK17, KCNK6, KIF1A, KIF21B, KLF5, KLF9, KLHDC8B, KLHL2, KLHL29, KLK10, KLK14, KRT18, KRT2, KRT3, KRT5, KRT75, KYNU, LAMA4, LAMB2, LAMC1, LAMC2, LAMP3, LAMP5, LAMTOR5, LAYN, LGALS12, LGALS9, LGMN, LHFPL6, LILRA3, LIPH, LMO2, LMTK1, LMX1B, LRIG1, LRRC1, LRRC32, LRRC55, LTBR, LTC4S, LURAP1L, LY96, LYPD1, LYPD6B, LYST, LZTS1, MAGEC3, MALT1, MAOA, MAP1LC3A, MAST4, MAX, MCTP1, MEF2D, MELTF, MEOX1, MEST, MEX3B, MFGE8, MGAT4C, MICA, MINDY1, MKNK2, MKRN3, MMP16, MMP7, MMP9, MMRN2, MNT, MOCS1, MS4A4A, MS4A8, MSX1, MT1X, MTFR1L, MTX3, MX2, MXD1, MYLK2, MYO1F, MYO7B, NBPF4, NBPF6, NCALD, NCOR2, NDFIP2, NDRG1, NECTIN1, NECTIN2, NECTIN4, NEIL1, NES, NGF, NHEJ1, NHERF1, NKD1, NLRP1, NMD3, NMNAT2, NMU, NOTCH1, NOTCH3, NPPC, NPTXR, NPY, NR2E1, NR4A1, NRARP, NRG1, NRG2, NTNG1, NXPE2, NXPH4, OAF, OBP2A, ODF2L, OGDHL, OLFM2, OLFML2B, OSBPL5, OSMR, OSTF1, OSTM1, OTOF, OTUB2, P3H1, PAEP, PAPLN, PAPSS1, PCCA, PCDHGC3, PCOLCE2, PDE3A, PDGFD, PDGFRB, PDLIM2, PDLIM3, PDZD2, PELI1, PELO, PEPD, PEX11A, PGBD5, PGF, PGGHG, PHLDA2, PHLDA3, PI3, PIGZ, PIK3R3, PIM2, PIP5K1B, PLA1A, PLAC9, PLAU, PLAUR, PLCH1, PLD1, PLEK, PLEKHF1, PLEKHH3, PLPPR2, PLXDC1, PLXDC2, PLXNA1, PLXNA2, PLXND1, PMAIP1, PMS2, POMP, PON2, POPDC2, POR, POU2AF1, POU2AF3, PPARD, PPFIBP1, PPIF, PPM1K, PPM1L, PPP1R14A, PPP1R14C, PPP1R2B, PPP1R3C, PPP2R5B, PREX1, PRF1, PRKCB, PRKCE, PRKG1, PRMT2IP, PROK1, PRORP, PRR4, PRR5, PRR7, PRR9, PRRX1, PRRX2, PRSS22, PSMB10, PTK2B, PTK7, PTP4A3, PTPN12, PTPN6, PTPN7, PTPRE, PTPRG, PTPRM, PTRH2, PTX3, RAB24, RAB27B, RAB38, RAB3A, RAB3D, RABGAP1, RADIL, RAP1GAP, RASA3, RASGRP3, RASL10B, RASL12, RASSF4, RFX8, RGL2, RGS20, RGS4, RGS5, RHOV, RIN2, RIPPLY2, RNASE1, RNASEK, RND1, RNF122, RNF144B, RNF24, RO60, ROBO1, ROR2, RPP25, RSU1, RTF2, RTP4, RUNDC3A, S100A2, S100A3, S100A4, S100A8, S1PR3, SAA2, SAT1, SCAMP5, SCARA5, SCARF1, SCARF2, SCG2, SCG3, SCG5, SCGB3A2, SCLY, SDC2, SDSL, SEC14L1, SEC31B, SEMA4C, SEMA5B, SEMA6A, SEMA6B, SEMA7A, SERPINA11, SERPINA12, SERPINA3, SERPINA9, SERPINB9, SFRP2, SFRP4, SFRP5, SGMS2, SH2B2, SH2B3, SH3GL3, SHANK1, SHC2, SHC4, SHISA3, SHOX2, SIDT2, SIL1, SLAMF8, SLC12A2, SLC12A6, SLC15A3, SLC15A4, SLC16A4, SLC1A4, SLC22A23, SLC24A3, SLC25A18, SLC25A45, SLC2A1, SLC2A3, SLC35G2, SLC3A2, SLC40A1, SLC44A2, SLC46A3, SLC67A1, SLC6A12, SLC6A9, SLC7A5, SLC8B1, SLCO2A1, SLCO3A1, SLIT2, SMURF2, SNAI2, SNAP91, SOCS2, SOD3, SORBS2, SORBS3, SOX1, SOX2, SPACA6, SPIN2B, SPINT1, SPN, SPNS1, SPON2, SPRY4, SRC, SRPX2, SRSF8, SSH1, SSTR2, ST6GALNAC3, ST6GALNAC6, ST8SIA2, STARD4, STAT5A, STC2, STIM1, STING1, STK17A, STK26, STK3, STOM, STON1, STON1-GTF2A1L, STON2, STUM, SUCO, SULF2, SULT1C4, SUPT20H, SUSD4, SUSD6, SYP, SYT17, SYT7, SYTL3, TACC2, TAFA5, TAP2, TBCEL, TBXAS1, TC2N, TCEA3, TCF7, TCF7L1, TCIRG1, TCTN3, TDO2, TFEC, TFF1, TFF2, TFPI, TGFB2, TGFB3, TGFBR1, THBD, THBS2, THBS3, THBS4, TIFA, TIMP1, TIPE3, TM4SF1, TM4SF19, TMC7, TMCC2, TMEM123, TMEM145, TMEM150A, TMEM169, TMEM171, TMEM204, TMEM273, TMEM45A, TMEM51, TMEM59L, TMEM63A, TMEM63C, TMEM9, TMPRSS3, TNFAIP1, TNFAIP6, TNFRSF14, TNFSF10, TNN, TNS2, TP53INP2, TPCN1, TPPP, TPPP3, TRAPPC14, TRAPPC6A, TRIB1, TRIB2, TRIM22, TRIM5, TRIM8, TRIM9, TRMT10B, TSC22D3, TSLP, TSPAN1, TSPAN11, TSPAN12, TSPAN15, TSPAN6, TSPAN9, TSSK3, TTYH1, TTYH2, TUBA4A, TUBG2, TUFT1, TWIST1, UACA, UBASH3A, UBD, ULBP2, UNC5B, UPP1, USB1, UTRN, VAMP2, VAMP5, VAMP8, VANGL2, VAV3, VCAM1, VCL, VPS9D1, VSNL1, VSTM4, WNK4, XRN1, YPEL2, ZDHHC1, ZDHHC11B, ZFP36, ZFR2, ZMAT3, ZNF12, ZNF223, ZNF275, ZNF28, ZNF280D, ZNF385A, ZNF428, ZNF528, ZNF550, ZNF688, ZNF703, ZNF711, ZSCAN32, ZSWIM6, ZSWIM8
